Gene lists read by software from the paper's tables and supplementary files (Rummagene). Names were converted to human gene symbols, whatever the organism studied; row order is not kept.

Genes (6): RPRM, ENTPD3, SLC15A2, GNG4, CR2, MTBP
Column: ott-11-6741.nxml--Gene_symbol
Caption: Eighty candidate downstream genes of MTBP identified by Venn diagram analysis of consistent DEGs in different cells with knockdown or overexpression of MTBP cellsZNF480ZNF443ZNF430ZEB2ZCWPW2WDR7UBCTRIM64BTRBV7-4TRAV8-3TNFSF18TMEM241SPANXCSMR3ASMIM22SMAD4SHFM1SERPINB4OR8J3PHGDHRASA4BOR1S1MTBPMMP-13KRTAP4-12IGLV3-12IGHG1GBP3DDIT4C1QTNF9

Genes (25): SMAD4, TNFSF18, OR8J3, ZNF480, ZEB2, MTBP, PHGDH, MMP13, DDIT4, TRIM64B, SLC35D4, SMR3A, ZCWPW2, UBC, GBP3, KRTAP4-12, WDR7, SPANXC, SMIM22, OR1S1, ZNF430, C1QTNF9, RASA4B, ZNF443, SERPINB4
Column: ott-11-6741.nxml--Protein_coding

Paper: PMC6188014
